Paper: PMC4066205
Source: Rummagene, which extracts columns of genes from supplementary tables. Genes are given as human symbols even where the study used another organism, and not in the table's order.

Column: v1.xml-Table_3-Unnamed_0
Genes (5): SPI1 ACP2 NR1H3 MYBPC3 MADD
